Paper: PMC7229866
Source: Rummagene, which extracts columns of genes from supplementary tables. Genes are given as human symbols even where the study used another organism, and not in the table's order.

Column: v1.xml-Table_2-GENE
Genes (10): MPI, FOXA2, FAH, CACNA1C, CACNA1D, GPC3, HRAS, DIS3L2, PGM1, PMM2
